Gene lists read by software from the paper's tables and supplementary files (Rummagene). Names were converted to human gene symbols, whatever the organism studied; row order is not kept.

Genes (10): C12orf57, C2, C3, C4A, C5, C6, C7, C9, PLAC8, SUPT20H
Column: RA-012-D1RA07983B.nxml--Unnamed_6
Caption: of different atoms in the same molecule. The highest FI values are presented in **Table 8**  The highest FI valuesN1C2C3C4C5C6C7C8C9C10C11C12C13C14C15C16

Paper: PMC8981281
